Source: Rummagene, which extracts columns of genes from supplementary tables. Genes are given as human symbols even where the study used another organism, and not in the table's order.

Genes (55): KRAS, XPO1, FLT3, KAT6B, ERBB3, NFE2L2, U2AF1, PPP2R1A, MYCN, ERBB2, ABL2, MTOR, NCOR2, SETDB1, CCND1, ALK, BCLAF1, MYH9, CTNNB1, GNAS, SOS1, PIK3CB, COL1A1, KEAP1, MYC, PSIP1, NRAS, HRAS, MECOM, USP6, MAP2K1, RAC1, MET, SF3B1, RHOA, KIT, EGFR, MAX, CHD4, FGFR2, TCF7L2, FOXP1, NSD1, ABCB1, SRGAP3, BRAF, KDR, FAT2, TCF4, MYH11, SIN3A, DHX9, PIK3CA, SMC1A, PTPN11
Column: 12864_2021_8129_MOESM9_ESM.xlsx-Oncoaddiction_vs_not_Expression-Gene
Caption: wild-type and non-expressed (FPKM < 0.1) oncogenes were considered as negative controls (Additional File **9**)  Additional File 9: Table S4. Cell line specific oncogenetic addictions, i.e. point mutated or copy number amplified oncogenes (1) and not expressed oncogenes (− 1)

Genes (357): CHD4, FTSJ3, DDX21, PSMC4, PPP5C, RPS12, PSMB3, SNRPB, USP39, RPL35, PSMC2, PCBP1, INTS9, TSEN2, TFIP11, RPL35A, LIAS, ARL5B, COPZ1, SF3B4, DYNC2I1, CSE1L, PFDN2, MAPK6, SKIC8, IQGAP1, SNW1, EIF4A3, PSMA4, CPSF3, PSMA6, TOMM40, SRCAP, PSMA1, CILK1, CPSF2, PCBP2, RBM14, DDX18, ATP6V0D1, RPL7A, RPS7, BPNT2, SON, PHB1, HAUS1, ANAPC5, PRPF31, OPA1, RPS18, RPL18, ERH, RPS25, ZC3H18, SFPQ, PPIE, RPA1, RRM2B, ARCN1, RPSA, EIF3B, WDR33, RPL13A, POLR2I, SLC25A43, SNRNP200, RBMX, HSPE1, VCP, EIF3E, PREB, COPS8, RPLP2, PRKDC, ALYREF, RTRAF, COX10, EIF3C, ACTL6A, SUPT5H, AP2S1, IMP4, DYNC1I2, EIF3F, SRSF3, RPLP0, RPL23A, MSANTD3, CLTC, NPTN, EIF6, EIF3I, EXOSC10, PSMD11, RBM25, XPO1, RPS17, NUTF2, PRKAA1, EIF2S2, RRM1, DDB1, SRSF1, ZNF207, BRIX1, AQR, ZFR, XIAP, EIF3G, U2AF2, HEATR1, RPL12, SNU13, RPS11, DNTTIP2, UBB, PSMD7, PSMD1, FLAD1, JMJD1C, PPP2R2D, UBA1, RPL37, NT5C2, COPB1, GABPA, ZC3H13, VTA1, NAA10, NUP58, COPS4, RPL26, RNF139, NAPA, CCT7, NAA38, RPS3, RPL18A, KICS2, RPS5, ZBTB48, RAN, EIF5B, RPL37A, PSMB6, NEDD8, TUBGCP2, SDAD1, SSR1, PRPF18, IFT25, COPA, BIRC6, SUPV3L1, ZNF160, RUVBL2, MED12, ISCU, RPS13, PHYH, RPA2, SF3A2, SRBD1, SUPT6H, CDC40, CDC5L, SRRT, NUP54, PRPF19, ACTR6, PDHA1, RANBP2, GAR1, GAPDH, WDR12, RPS20, RTF1, TBCE, CCT3, EEF2, RPL24, XAB2, TBC1D25, SNRPD1, TUBB, PSMC3, RPP38, TUBA1B, STRN, KPNB1, BPTF, COPB2, RPL13, EIF3H, ETF1, PSMB2, RPS15, HAUS7, HNRNPK, RPL32, SNRPC, IARS2, RPL10, PSMD4, PAFAH1B1, RPS6, CCNG1, PSMD13, RPL11, SF3B5, RPL36, EIF4E, CCT6A, SNRNP27, GNL3, RBM17, JADE3, PSMB5, RPL19, GMPS, COPS2, C11orf24, MTX1, CCT5, GEMIN2, ANAPC4, RPL7, RPS27A, RPL38, PRPF8, PDE8A, RPS19, DLG5, CCT4, NUP133, RPL14, RPS26, CCT8, PAPOLA, RPS14, LSM4, POLR2D, TRRAP, DDX46, EIF3A, NUP98, RBM22, HNRNPL, PSMA2, COPE, NUP205, DKC1, SMC3, SRFBP1, MED30, HSPA9, SF3B3, FDPS, PRPF3, RPL10A, EFTUD2, RPS3A, DNAJC1, MTREX, TDRD3, TIMM10, TRIR, NUP93, PLAGL2, SF3A1, PSMD12, PSMA3, RPL5, RPS15A, RPL27, RPL3, DDX49, NAPG, NXF1, KARS1, MTFMT, MED14, MRPS31, RILPL2, PSMC1, GTF3C4, RPL34, RPP40, COPS6, CTDNEP1, KRAS, MAPKAP1, RPN2, MMAB, DARS1, DDX54, UBL4A, PFN1, LARS2, EIF2B2, RPL31, LUC7L3, DNM2, SNRPD2, GLYR1, POLR1B, RPS4X, RPS24, PRPF38A, DDX51, NACA, CDK17, PHF5A, RPL4, HNRNPU, ERAP1, LZIC, PRKAB2, HNRNPM, PSMD2, RPS8, EIF3D, BOP1, POP5, HPS5, RPL30, ATXN7, EIF1AX, PABPN1, SMC1A, THOP1, LSM6, SF3B2, PRUNE1, CHMP2A, CCNK, RPL6, PARN, HNRNPC, EIF2B4, TPR, POLR2F, RUVBL1, NUDT21, PPP2R1A, RPS9, GFUS, TCERG1, INCENP, U2AF1, EIF2B3, CAP1, SF3B1, DYNC1H1, YY1, NCBP1, PHB2
Column: 12864_2021_8129_MOESM1_ESM.xlsx-Hart2014-Gene
Caption: CEN-tools set with the reference CFGs used in their respective training phases, i.e., the Hart20**1**  Additional File 1: Table S1. All compared sets of core-fitness and common-essential genes with annotations

Genes (356): DYNC1I2, PSMD4, PSMD1, PSMD7, EIF6, ALYREF, CDK17, ZNF207, MMAB, IQGAP1, BOP1, LSM4, COPZ1, SF3B2, CHMP2A, SUPV3L1, MED30, PRKAA1, PRPF3, EIF4E, PRPF8, CCT6A, SNRPB, RPL38, IFT25, ANAPC4, RPL32, RRM2B, THOP1, GMPS, DDB1, PRPF18, RPLP0, SUPT6H, RPL18A, CTDNEP1, DDX21, RPS26, SRFBP1, ZFR, RPL24, GLYR1, SRCAP, RPL18, RUVBL1, SFPQ, RPS25, NAA38, LIAS, EIF2B3, NAA10, RILPL2, SARS1, CPSF3, STRN, ERH, RPS20, LZIC, SSR1, TFIP11, PRPF19, EIF1AX, RAN, SF3B4, PSMB6, C11orf24, TUBA1B, ARL5B, RPL5, SON, RBM14, HEATR1, PPP5C, RPS13, SRSF1, RPL23A, TDRD3, SNW1, AQR, KICS2, SF3A2, DNAJC1, RPL6, ACTL6A, HPS5, EIF2B2, DDX46, EFTUD2, TPR, RPS3A, PRPF38A, PRPF31, COPS6, PLAGL2, PSMA6, WDR12, MSANTD3, RPA1, RBMX, PSMC1, HNRNPK, INTS9, COPS2, GAPDH, PREB, NUP54, HNRNPU, PSMD13, EIF3F, SF3B5, RPS7, COPE, NUP205, U2AF2, PRKAB2, PPP2R2D, CDC5L, HSPE1, RPS19, PFN1, PSMB5, COX10, EIF3I, RPS12, RPL35A, FTSJ3, RPL37, CCT8, DDX49, NACA, PSMA1, MTX1, CLTC, RPP38, RPL31, EIF3E, ANAPC5, RNF139, DNM2, PSMC3, MED12, PSMC4, RPS9, CDC40, PSMD2, RPS8, CCT4, RPL27, RPS14, ACTR6, LUC7L3, RPL36, SF3B1, TRIR, NUP93, PSMD12, SNRNP27, PHB1, SRRT, MED14, RPS11, CCT7, POLR2F, SDAD1, DARS1, RPL4, PARN, ATP6V0D1, PRKDC, DYNC2I1, CCNG1, PAFAH1B1, RPL11, RUVBL2, XPO1, SMC1A, TBCE, PHYH, INCENP, HNRNPC, PPIE, PCBP1, EIF3B, PSMA4, MAPK6, CILK1, RPL13A, ARCN1, LARS2, HNRNPM, RPL19, IMP4, RPL10A, POP5, GFUS, BIRC6, PSMD11, DDX54, PHF5A, PABPN1, MTFMT, SLC25A43, PPP2R1A, LSM6, VCP, GEMIN2, RPA2, DLG5, PFDN2, RPS5, CPSF2, RPL13, PDHA1, NT5C2, ISCU, RPLP2, RBM25, HSPA9, COPS8, HAUS1, PHB2, SEM1, SF3A1, NCBP1, RPL10, KARS1, MTREX, COPB2, CCT3, RPS15A, MRPS31, RPS15, DNTTIP2, GABPA, TOMM40, RPS24, EIF3H, FLAD1, TUBB, POLR2I, ERAP1, EIF3G, TBC1D25, CCT5, HNRNPL, GTF3C4, TCERG1, XAB2, NUP98, VTA1, ZC3H13, SNRPC, BPTF, UBL4A, COPB1, PSMA2, SRBD1, SNRPD1, RPL3, UBA1, NAPG, RPL12, EIF3D, TIMM10, RPL14, MAPKAP1, CAP1, JMJD1C, EIF2B4, RPS4X, AP2S1, RPL35, TSEN2, COPA, COPS4, DDX18, CCNK, POLR2D, HAUS7, NPTN, GNL3, RPL30, EIF2S2, RPS6, SF3B3, EIF3A, CHD4, PDE8A, EIF4A3, NUTF2, WDR33, PCBP2, RPL37A, RPL7A, EIF5B, RPP40, RBM22, XIAP, PSMC2, PSMB2, ETF1, NXF1, RPN2, ZC3H18, POLR1B, RANBP2, RTRAF, NEDD8, TUBGCP2, SKIC8, CSE1L, RPS18, ZNF160, RTF1, KPNB1, NUDT21, EIF3C, UBB, FDPS, EEF2, ATXN7, ZBTB48, SNRPD2, DKC1, RPL7, DDX51, RPS27A, PSMB3, SRSF3, TRRAP, USP39, OPA1, RPL26, DYNC1H1, RPSA, PAPOLA, RPL34, KRAS, RPS17, U2AF1, PSMA3, QARS1, EXOSC10, RBM17, SUPT5H, BRIX1, RRM1, SNRNP200, IARS2, SMC3, NUP133, BPNT2, RPS3, YY1, NAPA, GAR1
Column: 12864_2021_8129_MOESM1_ESM.xlsx-Hart2014-hgnc_id

Genes (355): RPL14, LARS2, RPL7, PRPF31, NUP133, EIF3C, RPS27A, PSMA6, NUP54, GNL3, PSMA1, AP2S1, PCBP1, PSMD2, SNRPD2, PFDN2, PRPF19, POLR1B, ETF1, RPL38, U2AF1, RPN2, INCENP, TBC1D25, WDR12, SNRPB, PSMD7, EIF4A3, RPL34, CCT6A, EIF3D, COX10, CHD4, RILPL2, PPIE, HAUS1, RPS8, ATXN7, MTFMT, NAA10, DYNC1H1, LIAS, HSPE1, SKIC8, CPSF3, PRPF18, HEATR1, GABPA, RPS19, DDX51, RPL13A, CTDNEP1, RPL10, EIF2S2, RPL6, RPS26, DYNC1I2, PSMC4, SLC25A43, CAP1, TCERG1, EIF1AX, RPS17, EIF3B, RPLP2, PSMC3, MRPS31, ISCU, SUPT5H, IFT25, EIF4E, CDC40, HNRNPK, RPLP0, PSMD12, NEDD8, JMJD1C, RPA1, ERAP1, CDC5L, NACA, PHF5A, RPL32, EIF3I, KPNB1, RPL13, PSMB2, INTS9, SF3B1, RPL7A, CCT8, RTF1, POLR2D, EIF2B2, LSM6, NCBP1, RPS3, RPL19, TIMM10, SNRNP27, RPL18A, TUBA1B, ZFR, LUC7L3, RPL26, EFTUD2, BPNT2, PHB1, BPTF, DDB1, ARCN1, PSMA4, PCBP2, RPL5, PRKDC, DDX18, MED12, FDPS, RRM1, ACTL6A, DDX49, MSANTD3, SSR1, TSEN2, SF3B5, GAPDH, SNRPD1, XPO1, SF3B4, RPS7, ATP6V0D1, ZNF207, ZNF160, NUP98, NAPG, UBB, NAPA, BOP1, GEMIN2, RPL11, EIF2B3, PLAGL2, RPL36, SNRNP200, SF3A2, PSMA2, PARN, RPL23A, RPP40, CLTC, PRPF38A, EIF3A, PREB, NT5C2, RPL30, DNM2, UBL4A, RBM17, GLYR1, MED14, PSMB6, CPSF2, ARL5B, SRSF1, C11orf24, SRBD1, ERH, CHMP2A, POLR2I, GMPS, RPS3A, UBA1, RBM22, DDX54, SNRPC, KARS1, IMP4, RUVBL2, HPS5, MAPK6, MTX1, VTA1, RPS11, SUPV3L1, PDE8A, TUBGCP2, EIF6, PAPOLA, SMC3, RPL10A, COPS2, EIF5B, QARS1, TDRD3, NXF1, RPL35, CILK1, EEF2, PHB2, EIF3F, DNTTIP2, TUBB, PHYH, DDX21, OPA1, RPS15A, NUDT21, DARS1, RPS18, PSMC2, RPS12, GFUS, LZIC, HSPA9, CSE1L, CCNK, PRPF8, PFN1, COPS8, RPL27, MAPKAP1, RPSA, SRRT, U2AF2, COPS6, DYNC2I1, PSMD1, HNRNPC, STRN, RPS6, PSMA3, KICS2, ZC3H13, SDAD1, RBM14, PSMD11, VCP, PAFAH1B1, RPL37A, PSMD4, RRM2B, PSMB3, SRFBP1, SRSF3, HAUS7, CCT7, RPS5, EXOSC10, PABPN1, CCNG1, POP5, SF3B3, EIF2B4, SEM1, SON, ZBTB48, NAA38, RPS13, COPA, PSMC1, SRCAP, FLAD1, TRRAP, SF3A1, RANBP2, RPS25, RPL18, BIRC6, NPTN, RPP38, COPS4, PPP2R1A, XAB2, ANAPC5, GAR1, COPB1, RPL4, KRAS, MTREX, ALYREF, NUTF2, MED30, SNW1, PPP5C, ANAPC4, FTSJ3, SFPQ, DKC1, RNF139, RPL24, PRKAB2, RPS9, LSM4, WDR33, EIF3E, COPZ1, PDHA1, IQGAP1, ZC3H18, HNRNPU, BRIX1, PSMB5, RTRAF, SARS1, YY1, RPL37, RPS20, HNRNPM, SUPT6H, RPS24, RPS15, HNRNPL, NUP205, RBMX, NUP93, PPP2R2D, MMAB, PSMD13, RPL35A, RPS4X, RBM25, DNAJC1, SF3B2, RPL3, IARS2, TRIR, RPA2, CDK17, USP39, TFIP11, SMC1A, PRKAA1, EIF3H, AQR, DDX46, CCT3, CCT4, POLR2F, RPS14, RPL31, ACTR6, COPB2, EIF3G, CCT5, DLG5, GTF3C4, RUVBL1, TOMM40, XIAP, COPE, RAN, TPR, RPL12, THOP1, PRPF3
Column: 12864_2021_8129_MOESM1_ESM.xlsx-Hart2014-ensemble_id

Genes (680): DNAJA3, SEH1L, SNRPF, OGT, NOC4L, COQ4, HJURP, DDX18, CCT7, TTI2, RPL8, RPS16, NUF2, RPS8, PSMD11, TXN, MRPS24, LSM12, THOC2, ATP5F1B, PPA1, KIF11, RPL24, SKP1, PSMC2, PRIM1, SS18L2, RPS12, NEDD8, NOL9, PRPF19, NAMPT, NDUFA13, TOP2A, ATR, POP5, RRP12, DDB1, RPL4, IGBP1, TRIAP1, SNRPD3, WARS1, COX4I1, EIF5B, TFRC, MRPL18, U2AF2, EIF2B3, GSPT1, DBR1, RABGGTB, SRRM1, GAPDH, RPL11, SF3B3, PFN1, COPS3, SDHC, GINS4, HSD17B10, CPSF3, SBNO1, SPOUT1, AIRIM, DHODH, NUDCD3, LUC7L3, PUF60, USP39, PKMYT1, HUWE1, TSLIG1, GINS2, GRWD1, POLR2G, CRNKL1, RPL19, WDR33, ATP2A2, CDT1, PRMT5, PHB2, FAU, MCM5, TXNL4A, COX15, LONP1, TSR1, ISG20L2, DHX15, POLR2B, NUP133, PSMG3, RPS21, EFTUD2, TTC27, SARS2, CIAO2B, CTPS1, PSMD14, ARIH1, EXOSC3, TUBB, TNPO3, MDN1, NAPA, POLR1A, DYNC1I2, RPS13, GMPS, ORC6, SF3B2, NOL11, ECD, NOP56, UBA1, ERCC2, NOL6, PLRG1, FNTB, GART, CPSF1, ATP5MG, LSM11, RPS23, RPL35A, NUP85, ADSS2, CHEK1, AHCY, RBM8A, EIF2B1, MAK16, RNGTT, MRPL57, NLE1, VARS2, INTS8, PTPN23, CTDP1, CCT2, UXT, SLU7, SNU13, RANGAP1, FARS2, TBL3, GTF2H4, MTG2, SART3, MSTO1, GGPS1, DDX56, TFAM, KPNB1, TICRR, ACTL6A, LAS1L, ROMO1, PSMC5, WDR43, RFC2, RPS6, RFC4, RBX1, PSMB2, INTS3, PRELID3B, FARSA, HNRNPK, SDAD1, EXOSC8, NOP9, UBL5, NUP88, CCT6A, THOC3, ACTR10, NUTF2, RPL36, MCM3AP, TRNAU1AP, WDR74, GTF2B, CMPK1, RPS7, TIMM23, ATP6V0B, ABCF1, HNRNPU, PSMA2, MED30, NXF1, DOLK, MED11, TMEM258, PAFAH1B1, PRPF8, MCM3, PPIL2, SNW1, CENPA, PSMA1, PCNA, SNRNP35, PNKP, SAE1, BUD23, ANAPC5, DDX47, TARS1, RUVBL2, ZMAT5, TUT1, RPS4X, RPL35, GTF2H2C, RAD21, CDC20, RPL27A, RPL18, EXOSC6, SRBD1, NUS1, IMP3, PGAM1, KRI1, DHX8, CDC16, COX10, POLR1B, RAD51C, EIF2S1, MED27, MAD2L1, ATP5PO, BUB3, ADSL, YRDC, DDX55, UTP15, RPLP1, SF3A3, SLC35B1, MRPL4, RPS3, TUBGCP3, DIMT1, HSPD1, CHAF1B, TPT1, POLR2A, TIMM10, PRPF38A, U2AF1, TTI1, RFK, EIF2B5, MRPS14, PGGT1B, PFDN2, CDK1, SUPT6H, RCC1, DHX9, ZPR1, RPF2, CHMP2A, SMC2, UQCRFS1, ABCE1, TRAPPC3, NAA38, SYMPK, VCP, RPL14, POLR2E, WDR75, NOP2, PSMC6, NARS1, MYBBP1A, AFG2B, SRP19, LSM7, IPO13, RPL18A, SACM1L, MCM7, RCL1, DLST, HAUS5, PABPC1, OSGEP, RPL3, MPHOSPH10, SAP18, CSE1L, DDX21, RPA1, COPB1, RRS1, NMT1, RPS19, EIF5A, ATP6V1E1, DTL, NIP7, RPL12, SMC1A, XAB2, POLR2H, CCNK, TUFM, LSM2, NOL10, TRAPPC1, PPP2CA, RIOK2, INTS1, GEMIN5, NELFB, ATP5F1C, RPL30, ERH, NVL, BYSL, DHX33, POP1, PSMD13, CPSF4, CENATAC, ARL2, CFAP298, GUK1, KIF23, BIRC5, NCBP1, TONSL, PSMD12, RBBP6, HYPK, CDC73, CLTC, KRR1, WDR3, OGDH, NUP214, POLR2I, PHB1, USPL1, EXOSC4, H2AC18, SMC4, COPZ1, GNL3, POLR3A, SKIC8, MED12, PSMA3, RPS18, RPP21, COA5, GFM1, RPL27, TIMM13, ATP6V1A, EXOSC7, TAF6, ALG1, PMPCB, ELAC2, GTF3C5, WDR70, SF3A2, GTF3A, MRPL28, COX5B, CCT8, SRSF7, GRPEL1, FARSB, UBE2L3, ANAPC4, EIF3B, MASTL, HAUS1, MRPL46, UTP25, ATP6V1D, CTR9, UBE2N, EEF2, CPSF2, ILF3, COX11, KARS1, INTS9, HNRNPC, TOMM40, TUBGCP6, TRMT112, BANF1, SRSF2, CIAO1, DONSON, EIF3I, CHERP, PSMD4, RPL10A, RPL37A, TRMT5, PSMB4, PHF5A, PAICS, UBE2M, DMAP1, DDX27, CLP1, CCNH, EIF3D, RPL13, POLA2, POLR2C, HEATR1, BUB1B, PPWD1, UQCRC1, MCM4, CDC5L, CDC37, MEPCE, TRRAP, SNAPC4, RFC5, EIF3A, TCP1, LRR1, ACTR2, DIS3, ALG2, DNMT1, PRPF38B, COX6B1, DDX20, NDC80, SF1, GTPBP4, GEMIN8, SMU1, METTL16, CMTR1, MAGOH, EIF2S2, POLR2D, NOP16, FTSJ3, PSMC3, RARS2, RPS20, RRM1, CENPC, PPP4C, YARS1, DDOST, POLR3C, UROD, DCTN5, NSF, CKAP5, RBM14, SAMM50, BUD31, DNM2, PRMT1, NUDT4, RAD51D, MMS22L, PREB, DNAAF10, RPLP0, RPS15A, PTPA, CDK7, RRP1, SYS1, AARS1, MVK, XRCC6, ANAPC2, LARS1, RBM17, IMP4, RPS2, UBTF, NAA50, POLR3H, YJU2, WDR12, ERCC3, CYCS, PGK1, TIMM44, DGCR8, CCT4, GPS1, MED18, SNRPD2, NSA2, RAN, VARS1, NAA10, UPF1, RPL6, CCNA2, PAK1IP1, PRELID1, PSMB7, CDK9, DHPS, TTC1, NKAP, HINFP, SEC13, PLK1, PPAT, LTO1, CFL1, GMPPB, UTP23, NUP160, NUP93, CLNS1A, HCFC1, YARS2, RNF20, EXOSC2, HDAC3, NPLOC4, TUBGCP2, THOC5, SNRPA1, FNTA, AURKB, HSPA9, PSMA5, POLRMT, RACK1, PSMB1, ATP6V0C, HARS1, CCT5, SNRNP25, RMP64, DNAJC9, NAT10, AQR, PSMD3, COPS6, SSU72, COPA, NHP2, PSMB3, EIF4A3, DTYMK, TUBG1, ELL, NUDC, EIF6, EIF3C, TANGO6, PMPCA, TOMM22, SRSF1, ALG14, GTF3C2, MYC, NUP155, UTP20, MRPS34, TOP1, VPS25, SNRNP200, RPS11, UBA52, CCT3, ATP5MF-PTCD1, DAD1, SF3B5, POLR2L, SPC25, DDX10, RACGAP1, ISCU, ARCN1, SRSF3, GTF3C1, MARS2, CDC27, RPS5, MRPL43, RHEB, UTP4, KANSL3, WDR25, GTF2H1, SNRNP70, SNAPC2, SF3B1, VPS28, MRPL45, CINP, GINS3, GPN3, CHMP6, TAF1B, CDC123, NCBP2, TPX2, DKC1, GABPA, HNRNPL, SPC24, RPP38, EPRS1, PSMD1, KAT8, MRPL38, DHX37, CNOT3, NUDT21, RBMX, UPF2, ZNF574, MRPL53, DDX41, SNAPC1, PCID2, SUPT5H, COPB2, RTCB, PRPF31, ATP5F1A, POLR3K, CEBPZ, SNRNP27, ACTB, TELO2, PRPF4, PSMA6, USP5, EIF2S3, PPAN, RPL23, SUPV3L1, DPAGT1, DDX49, PSMA7, SNRPD1, CIAO3, ATP5F1D, XPO1, EIF3G, IARS1, H2AC14, WDR77, POLR1C, PWP2, RPLP2, SRRT, RPA2, ZBTB35, LSG1, NMD3, PSMA4, CHAF1A, WEE1, RAE1, TBCD
Column: 12864_2021_8129_MOESM1_ESM.xlsx-Hart2017-Gene

Genes (674): EIF2B1, RPL19, MCM3AP, LSM12, HNRNPU, ISCU, LSM2, CIAO1, MEPCE, RPLP0, CEBPZ, GTF2H2C, TFRC, DHPS, ACTR2, PSMB2, TMEM258, GTF2H4, RAD51D, RPS2, NXF1, GPN3, RPL35A, EIF2S2, LSM7, PHB2, POP1, NOP9, MRPL4, RPS16, SF3A3, SRSF3, MAD2L1, ZBTB35, PRPF4, PGGT1B, CIAO3, UXT, RAN, RACGAP1, NUDCD3, EIF3D, UBE2M, CDC27, CSE1L, CDT1, PRIM1, SUPV3L1, TUBGCP6, THOC3, SNRNP70, CHAF1A, WDR25, GEMIN8, RTCB, PRMT5, TIMM44, RNF20, SYMPK, MRPL53, RPLP1, MRPL46, GGPS1, PRPF19, PGK1, KANSL3, DGCR8, NVL, DDX18, IARS1, NUP133, NAT10, EIF3G, SF1, ATP6V1A, ABCF1, CPSF1, GRPEL1, PSMD13, SACM1L, DNAJC9, RPL12, GPS1, PPAN, ERH, DNM2, COX15, EFTUD2, RPP21, POLR1C, IMP4, NUP93, ATP5F1A, DHX33, OSGEP, RPLP2, WEE1, DHX9, ECD, MDN1, SMC4, XAB2, XRCC6, THOC5, SKP1, WDR77, POLR2C, EIF3B, UPF2, ACTB, RPL23, TPT1, TBL3, CDC5L, FAU, MSTO1, GINS2, RRP1, POLR1B, TPX2, ERCC3, TAF6, ATP2A2, RBX1, INTS8, SNAPC2, WDR70, GMPS, SNRNP27, POLR2G, SNAPC1, KPNB1, DDX47, TXNL4A, HNRNPC, MYC, RPL27A, LSM11, TIMM10, PSMA6, U2AF1, AHCY, USPL1, COX10, PHF5A, CDC37, ALG1, RPP38, ANAPC2, CKAP5, PRPF38B, CFL1, CCT8, PFN1, RBM14, ELL, PGAM1, POLR2D, RCC1, H2AC18, LONP1, TUBGCP3, AIRIM, RPF2, SF3B2, TSR1, ADSS2, ATP6V1E1, RPL10A, PSMD3, ANAPC4, EPRS1, RPL36, SNRPD2, MYBBP1A, CENPC, PRMT1, ATP6V0B, PSMB4, ARCN1, UTP23, CCT2, CDK1, RFC2, DAD1, RPL18A, EEF2, CDC20, RPL4, COPS3, KRI1, NKAP, NOP2, ARL2, YARS1, POLR3H, GTF2H1, TUFM, VPS25, NUDT4, NUTF2, PSMD1, GINS4, CTPS1, SRBD1, ATP5F1B, NUDC, FARSB, PSMD14, DDB1, PSMD4, MRPL18, NUP160, CCT4, POLR2H, HEATR1, SRSF1, CPSF2, HARS1, NCBP2, DIS3, CENPA, COA5, MRPL45, SRRT, MMS22L, COX6B1, TRNAU1AP, MED18, EXOSC4, EIF4A3, PPP4C, PSMD12, IGBP1, RPS4X, PSMD11, CHEK1, DLST, ADSL, PSMB7, ABCE1, NIP7, PMPCA, ZNF574, RPL6, FARS2, PLK1, BUB1B, DHODH, ATP5F1D, KAT8, PPA1, CIAO2B, HNRNPL, DKC1, PHB1, POLA2, CCT3, ZMAT5, PPAT, CDC123, UBE2L3, SNRPD3, TRMT112, SF3B3, NUP88, ATP5MG, GTF3C1, EIF2B3, WDR74, COPZ1, RBMX, SS18L2, VCP, WARS1, DNAJA3, PAICS, RAD51C, RANGAP1, RPS6, TAF1B, FNTA, PPP2CA, ATP5PO, PSMC6, UTP15, GTF3C5, NAMPT, LRR1, AFG2B, CMPK1, DCTN5, RBM8A, CFAP298, PKMYT1, NDUFA13, CTDP1, TOP2A, TRAPPC3, UBA1, TOMM22, TNPO3, RPL14, XPO1, PSMC3, SLU7, TFAM, INTS9, WDR75, DDX21, DTYMK, CHMP2A, POLR2A, GRWD1, RPS13, SMC2, PSMC5, IMP3, LUC7L3, EIF3I, COPA, NSF, CLTC, DHX37, POLR2E, MARS2, ACTR10, CDC73, MED12, RPS11, RBBP6, BANF1, OGT, DDOST, CCT7, PSMC2, NSA2, UPF1, HSPA9, TCP1, GART, METTL16, NAA50, RNGTT, HSD17B10, CLNS1A, TTI2, TIMM13, TTC27, SDHC, SEH1L, RPS5, UROD, PREB, DTL, TSLIG1, BIRC5, USP39, UQCRFS1, SAP18, TOP1, CPSF4, ALG14, RPS21, NOP16, DONSON, SNRNP200, TARS1, RAE1, CNOT3, RPS19, SBNO1, CHERP, GTF2B, NCBP1, PSMB3, COPB2, HDAC3, KIF23, WDR3, GTF3C2, SNAPC4, CTR9, RABGGTB, SPC25, PSMA5, ATP5F1C, SNRPA1, PTPN23, POLR1A, SUPT6H, TRRAP, ATP6V0C, SF3A2, TONSL, UTP20, LTO1, TXN, HSPD1, ISG20L2, SF3B5, MCM4, MRPS14, ATR, PSMA4, SUPT5H, PSMA2, DDX49, RPL8, PAFAH1B1, DDX20, H2AC14, MVK, CENATAC, PNKP, CDK7, HJURP, PPIL2, RPS23, TTC1, AQR, RPS7, MED30, TIMM23, DNAAF10, SNW1, ELAC2, TTI1, PSMB1, LSG1, DDX55, POLR2I, HINFP, NUS1, RPA2, SF3B1, RFC4, MRPS24, SRRM1, USP5, GSPT1, UTP25, YJU2, TICRR, SYS1, UBE2N, TRAPPC1, BUB3, DIMT1, CYCS, POLR3K, SAMM50, COX4I1, PUF60, LARS1, DDX56, ANAPC5, DYNC1I2, NOL6, BUD23, PRPF8, PABPC1, VPS28, TUBGCP2, GFM1, EXOSC3, POP5, MRPS34, AURKB, COPS6, DDX10, BUD31, PRPF31, MARS1, ACTL6A, RFC5, VARS2, EIF3A, RPL11, CHMP6, SNRPF, DBR1, POLRMT, PFDN2, EIF2S3, CCNH, SLC35B1, UBTF, POLR2B, EIF5B, PLRG1, RPS3, GINS3, TOMM40, RPL24, EXOSC6, BYSL, UBL5, RPL18, RPL30, MAGOH, ORC6, FNTB, RRM1, NLE1, NEDD8, ARIH1, RPL35, MRPL38, EIF2S1, NMD3, RRS1, CCNA2, TUBB, THOC2, DDX27, TANGO6, NUP155, INTS1, MED11, MAK16, EXOSC7, DDX41, PSMA7, CMTR1, YARS2, SKIC8, SARS1, DNMT1, RPL27, RARS2, NUP214, PPWD1, MRPL43, NDC80, GMPPB, PCID2, PRELID1, FTSJ3, GABPA, CCT6A, RAD21, TRMT5, TELO2, SEC13, ALG2, NELFB, RPS8, NUF2, POLR3C, RPL13, ROMO1, UQCRC1, COX5B, MCM7, ATP6V1D, EIF2B5, CHAF1B, PSMA3, PCNA, EIF6, VARS1, EIF3C, YRDC, SMC1A, LAS1L, NOL11, SDAD1, RHEB, RPL37A, PMPCB, SSU72, CPSF3, CDC16, WDR12, RPS18, NOL10, PWP2, SRSF2, HAUS1, HCFC1, NMT1, TUT1, SRP19, TWNK, ERCC2, CCNK, NARS1, RPA1, DOLK, WDR43, EXOSC8, HNRNPK, MTG2, KARS1, GEMIN5, MPHOSPH10, COPB1, KRR1, SNRPD1, POLR2L, NOL9, NUDT21, TBCD, EXOSC2, SNRNP35, GAPDH, TRIAP1, PSMG3, SARS2, NHP2, SPC24, HYPK, CCT5, SRSF7, ILF3, MRPL28, SMU1, SNRNP25, KIF11, AARS1, NAA38, MED27, WDR33, RPS12, CINP, NAA10, CLP1, DHX8, MCM3, COX11, PAK1IP1, RCL1, QARS1, NPLOC4, RIOK2, RBM17, RRP12, NOC4L, GNL3, RPS20, CDK9, GUK1, UBA52, NOP56, DHX15, RPL3, NUP85, MCM5, HAUS5, CRNKL1, PSMA1, DPAGT1, FARSA, EIF5A, U2AF2, DMAP1, NAPA, SART3, HUWE1, GTPBP4, MASTL, COQ4, TUBG1, RPS15A, SAE1, RUVBL2, PRPF38A, OGDH, POLR3A, INTS3, GTF3A, IPO13, RFK
Column: 12864_2021_8129_MOESM1_ESM.xlsx-Hart2017-hgnc_id

Genes (673): BUB3, DDX10, PREB, DHX8, YJU2, LARS1, TTC27, PPP4C, CDK9, GTF2H1, TUBG1, PRPF31, TRMT5, RPS8, UQCRC1, PHF5A, GTF2B, TAF6, NUDT4, MCM3AP, SRSF2, NELFB, TUT1, NOL9, NUP214, RPL12, MRPL28, RRS1, COPB1, SNAPC1, ABCF1, DKC1, RPL18, PSMD1, GTF3C1, UTP15, ERH, RPL27A, SYS1, TXN, TIMM23, EIF2S3, DTL, POLR2A, PWP2, COPB2, TXNL4A, FARS2, ATP6V1D, IMP3, SPC25, SEC13, GTF2H2C, LAS1L, POLR2E, SUPT6H, ATP5PO, ACTL6A, NUF2, SMU1, SRP19, ATP5F1B, RPL23, RNF20, HSPA9, NDUFA13, SRSF3, SKP1, PSMG3, SEH1L, GSPT1, COX6B1, NARS1, NIP7, PKMYT1, NCBP2, SLC35B1, CHEK1, RPS21, SRRT, RPL6, BIRC5, COPA, RPL37A, CCT5, RABGGTB, PSMB4, USPL1, RPS6, DDX55, CENPC, TRAPPC1, SART3, HEATR1, UQCRFS1, WDR25, PPWD1, AURKB, MAGOH, CFL1, TUBGCP3, ORC6, SMC1A, CRNKL1, EIF6, GABPA, TUBGCP2, DPAGT1, ERCC3, MRPS24, MTG2, PSMD12, DAD1, EIF3G, ARL2, COX15, NUP133, COX5B, NLE1, MCM7, PSMB1, SF3B1, POLR2G, INTS1, PGAM1, HARS1, XRCC6, MED27, UTP23, PSMA7, GINS3, WDR33, PCID2, RPL19, UXT, RBX1, DONSON, BANF1, CLTC, RPP21, CHAF1A, WDR70, POLR3A, DTYMK, DYNC1I2, NMT1, HINFP, MRPL18, CHAF1B, ZMAT5, SNW1, PSMA2, RPS11, PCNA, RRP12, VPS25, PFN1, SNRPD1, YRDC, GINS2, DNAJA3, NAMPT, INTS8, TMEM258, POLR2L, NUTF2, PMPCA, NOC4L, THOC5, NOL11, HNRNPL, SNRNP70, MDN1, COX10, DHX9, PPP2CA, NCBP1, ATP6V0C, TAF1B, PGGT1B, GUK1, PPIL2, THOC2, SUPT5H, NUDCD3, TOP2A, PRIM1, TIMM10, ADSS2, MYBBP1A, CDC123, RBMX, DHX33, GEMIN8, BUD31, DDX20, CCT7, LRR1, EXOSC4, TIMM44, SF3B2, PRELID1, U2AF2, PAK1IP1, DNM2, POLA2, CSE1L, MRPS34, DNAJC9, SNRPD2, SRSF7, BYSL, TTI2, DDOST, ROMO1, MSTO1, CCNH, SAMM50, RAD21, PSMD14, CHMP2A, EIF2B5, ATP6V1E1, SRSF1, POLR1A, MMS22L, CCT6A, NOP56, AHCY, TICRR, NUS1, SNRPA1, CMPK1, WDR74, ACTR2, MRPL38, KIF23, SYMPK, PRPF8, GRPEL1, U2AF1, LTO1, AQR, RPL30, SLU7, RRM1, NAA50, SF1, CDC20, COPS6, MARS1, RPS20, UBA1, COX4I1, RPS2, LSM2, GTPBP4, MCM4, EIF2B1, POP1, LSM7, MCM5, VARS2, CTR9, GPN3, RPS18, AFG2B, DBR1, RPL3, EIF3C, PUF60, FTSJ3, NUDT21, TPT1, GTF3C5, TOMM40, CPSF2, CHERP, NUP93, RACGAP1, KPNB1, CNOT3, PSMD3, ATP6V1A, CTDP1, EIF2S1, OGT, SNRPD3, DGCR8, DIMT1, CLNS1A, EIF4A3, ATP2A2, CDC16, EIF3B, NAPA, PSMC6, MPHOSPH10, COPZ1, THOC3, CDK7, PLRG1, UTP20, TRAPPC3, POLR2I, EIF3D, WDR77, RPL4, BUB1B, PRMT5, SMC2, NUP160, ECD, MED30, DIS3, TNPO3, RPP38, DDX56, CPSF1, RPS12, SRRM1, UTP25, PSMD4, TELO2, GTF3A, ATR, WDR43, UBA52, RPS3, WDR3, RPL13, EXOSC7, PSMD11, XPO1, TFAM, TRMT112, EPRS1, CCT2, DDX41, SSU72, NOL10, ALG14, CKAP5, PSMA3, NAA38, KIF11, HNRNPK, RAN, FNTA, CMTR1, INTS9, UBE2M, CIAO1, DDX49, CFAP298, PSMB7, POLR3H, CDC5L, MYC, TUBGCP6, VARS1, COPS3, ATP6V0B, GTF3C2, ATP5F1C, SNRNP35, OGDH, NEDD8, UBE2N, CHMP6, NPLOC4, CENPA, PLK1, ADSL, DMAP1, TUBB, SKIC8, TTI1, COA5, CCNA2, TFRC, RUVBL2, GEMIN5, GGPS1, NUP85, USP5, IPO13, NUDC, PRPF19, POLR3K, SAE1, ISCU, PSMA4, EXOSC3, UBTF, RARS2, EXOSC2, NMD3, NDC80, ERCC2, CDC73, OSGEP, IARS1, RPA2, TCP1, RPL11, POLR2C, YARS2, ALG2, WDR12, SAP18, TRNAU1AP, HJURP, MRPL4, RPS13, SF3A2, PSMC5, SNRPF, RAD51D, PHB2, RAD51C, PSMA5, EXOSC8, LSM12, NKAP, GMPS, WARS1, SPC24, MVK, SBNO1, UBE2L3, SDHC, PSMC2, POLR1C, GPS1, GNL3, TSR1, ALG1, SF3B3, PNKP, LUC7L3, RFC2, ACTB, MED18, RPLP1, RPL35A, ANAPC5, CDC27, CTPS1, H2AC14, DDX47, XAB2, KAT8, INTS3, RIOK2, PRPF38A, RPLP2, QARS1, RPL35, HDAC3, POLR2B, RPS15A, SNRNP27, FARSA, EIF3A, SDAD1, POLR1B, TUFM, PFDN2, ILF3, DDB1, PPAT, LSM11, RPA1, HSPD1, TBCD, EFTUD2, NOP2, RANGAP1, IGBP1, COQ4, HCFC1, CIAO3, UROD, EIF3I, RCL1, VCP, DCTN5, TOMM22, ATP5F1A, RPS4X, VPS28, RPL18A, KARS1, NSF, EIF2S2, MRPL46, POLR3C, GTF2H4, EIF2B3, PSMA1, TWNK, SF3B5, RPS23, UBL5, CDC37, FARSB, PSMB2, CINP, SUPV3L1, ZBTB35, ELAC2, DDX27, GINS4, RNGTT, RPL8, RRP1, EIF5A, DDX21, RPS5, ARIH1, KRI1, GART, CLP1, PAFAH1B1, WDR75, TSLIG1, POLR2H, MAD2L1, MARS2, RFC4, CPSF4, MRPS14, GFM1, MED12, ATP5MG, MAK16, ANAPC4, MED11, MEPCE, PSMD13, HAUS1, DHX37, PPAN, SNAPC4, KANSL3, NAA10, TIMM13, PABPC1, POP5, HYPK, POLRMT, AIRIM, SNRNP25, NXF1, HSD17B10, CPSF3, RBM8A, SS18L2, NUP88, NSA2, TONSL, PRPF4, COX11, DDX18, NVL, DNMT1, SARS1, PPA1, AARS1, ABCE1, CCT3, WEE1, FAU, DLST, HNRNPC, CEBPZ, LONP1, MRPL53, LSG1, TTC1, TANGO6, HUWE1, PRMT1, ACTR10, CENATAC, RTCB, TOP1, RPL14, HAUS5, ANAPC2, ARCN1, PMPCB, CCT8, GMPPB, FNTB, DHPS, POLR2D, RFK, ISG20L2, DHX15, ELL, RPS16, RCC1, RPL36, RPL27, CDK1, PRPF38B, SF3A3, METTL16, MCM3, USP39, PSMC3, CDT1, DOLK, PTPN23, MRPL43, UPF1, TPX2, UPF2, EXOSC6, PSMA6, ZNF574, NAT10, EEF2, SRBD1, PHB1, RAE1, SMC4, RPS19, CIAO2B, TARS1, GRWD1, NOL6, IMP4, BUD23, RPLP0, MRPL45, YARS1, RBM14, PAICS, EIF5B, RFC5, PGK1, NOP16, CCNK, DNAAF10, NOP9, SNAPC2, KRR1, RHEB, RBBP6, SNRNP200, TRIAP1, GAPDH, CCT4, PSMB3, DHODH, RPL10A, SARS2, TBL3, NHP2, NUP155, SACM1L, ATP5F1D, RBM17, RPF2, RPS7, MASTL, TRRAP, HNRNPU, CYCS, RPL24
Column: 12864_2021_8129_MOESM1_ESM.xlsx-Hart2017-ensemble_id

Genes (546): IGBP1, ATP6V1B2, GTF2A2, LSM3, SF3B4, SS18L2, PSMA1, CDK11A, RSL1D1, RBM25, RSL24D1, PUF60, CFAP298, TUBG1, RBMX, NUTF2, ARCN1, ERCC3, POLR2F, MCM5, PSMA7, RPL36A, ATP2A2, TOP3A, SNAPC1, PSMD14, RPL27, MFAP1, EIF3A, AURKB, U2SURP, RPL35, KAT8, ACTR10, CPSF3, MZT1, VCP, NOP56, BCL2L2-PABPN1, TTC27, WDR75, BUB3, RPL14, TICRR, SUPT6H, PAM16, THOC3, NUDT21, KIF23, NSA2, IMP3, RPL31, CDK1, GTF2E2, TUBGCP3, MCM3AP, TXNL4A, NPLOC4, RPS3, COPA, NIFK, DYNC1I2, PDCD7, PRELID1, MED11, ELOC, POLA2, MEPCE, FARSA, CCT6A, RBBP6, NUF2, PHAX, VARS1, SSRP1, RAD51, RFC5, RNPS1, WDR12, MED31, GINS2, NARS1, RPAP1, PSMB1, CTDP1, NAPA, RPS13, FARSB, PCNA, KARS1, GNL3, POLR2I, KPNB1, DTL, MTREX, NPIPA5, SDAD1, POLR2C, SRP54, PHB1, ESPL1, RPS16, KIF11, CDC16, POLR2E, BUD23, BIRC5, NCBP1, POLR2D, ANAPC1, RPS2, AAMP, RPL12, EIF2S1, PCID2, SAP30BP, COPS2, MED4, XAB2, EEF1A1, SF3A1, PSMA5, RPL27A, PRELID3B, AFG3L2, EIF3I, CCT7, RPL32, SNRPD2, POLD2, RPL35A, SRSF7, ALG11, NOP58, CWC22, GPN2, TSG101, MASTL, SNRNP70, SRSF3, PISD, PWP2, PCBP1, RTF2, CENPK, TFIP11, BRF1, SF3A3, FCF1, RACK1, PGAM4, EIF4A3, H2AC17, RPL10A, RPS23, CACTIN, KIN, SPC24, H2BC15, THOC2, NUBP1, NRF1, POLD1, MED20, DDB1, RPL23A, RABGGTB, CDC7, POLR3A, ZNG1A, ERH, RPL38, RPL18, UPF1, TUBB, CDC23, RPLP2, TONSL, CSE1L, FBXO5, HAUS7, ATP6V1A, INTS11, PRPF38A, POLR2K, POLR3F, RCC1, GRPEL1, RPS20, SEC13, TCP1, DARS1, GBF1, NEDD1, SPDL1, SNRPE, FAM86B1, LCE1A, CHMP2A, TARS1, SNRPF, SART3, ECD, MED6, POLR1B, YBX1, NOL10, RPS6, PSMA4, PRPF38B, MCM2, MAD2L1, VPS28, PPWD1, NDC80, HEATR1, TUBGCP4, HAUS4, POLR2G, RPL17, TOMM40, PKMYT1, SNRNP200, PLK1, RPL21, TOP2A, SNW1, CDC123, RPL23, EIF2B3, TNPO3, ANAPC4, CENPM, RPL11, RGPD6, ATP6V1E1, WDR33, PSMA6, NMD3, CCT2, CIAO3, RPL4, NUP214, HINFP, WEE1, USPL1, LUC7L3, EIF2S3, VPS25, ATP6V0C, SAP18, ABCB7, GPN1, HNRNPL, COPS5, RPL5, ANAPC5, SRSF2, CENPN, RPL7L1, RBM17, RPL13A, H2BC13, LSM5, MED28, PES1, MPHOSPH10, DHX9, MED30, EXOSC7, RIOK1, SNAPC3, NRDE2, PSMD12, EIF2S2, SNRPD3, EIF4E, CDT1, POLR2B, RBX1, CDC20, UBE2I, RAN, UBB, RPL6, H2AC14, SPC25, UFD1, TOPBP1, TRAPPC3, TRMT112, LCE1E, RPS24, PPIL2, CDC73, MCM3, RPLP1, RPA1, HCFC1, DHDDS, NAT10, SLU7, PFDN2, CDC6, CSTF3, RPS15A, INCENP, GTF2E1, PSMC3, RPS5, SMC4, DHX15, CLP1, NUP160, RNF113A, LSM2, DDX10, UTP20, THOC5, POLR2L, NCAPG, IARS1, ABCE1, TRAPPC11, YJU2, GTPBP4, SEC61G, PHB2, RPS14, PMF1-BGLAP, GTF2B, HNRNPC, ELL, SF1, COPB1, DHX16, EEF2, DDX47, RFC4, COPZ1, U2AF1, PSMC4, SNU13, CARS1, RBM14, ANAPC2, RACGAP1, SNRPG, SF3B5, ACTR2, BCAS2, RPL7, NUP133, CRNKL1, MAK16, NSF, RPL34, DDX54, UPF2, PSMB7, EIF2B4, SF3A2, PSMA2, POLR3B, RPS12, GSPT1, SCFD1, DTYMK, HNRNPK, LSM4, CDC5L, CCT5, UBTF, PSMB4, WARS1, ALYREF, EXOSC3, BANF1, SYMPK, DHX37, PSMC6, KRTAP9-4, RPS4X, RPSA, U2AF2, NSL1, PAFAH1B1, EFTUD2, POLR2H, POLR1F, CKAP5, PSMB2, TRAPPC8, POLE, NUS1, NEDD8, NUP155, H2BC3, RPS28, RPL36, WDR43, EIF3B, CDK9, NCBP2, SF3B6, PRPF19, H2BC9, UXT, RPA3, SPOUT1, PSMD1, DDX56, XRCC6, PRPF6, WDR70, DAD1, RPS15, POLD3, EIF2B2, ANKLE2, MTBP, SSU72, TUBGCP2, NOP16, MED27, CHEK1, GINS1, SNRPD1, PRPF8, TOP1, RPL26, DHFR2, PSMD11, INTS4, EIF3D, MCM6, NKAP, UBA52, RPL3, EIF1, BRF2, DYNC1H1, PRC1, SNRPB, RPL37A, RPS11, MCM7, RPL8, CCT8, RPS27A, PSMA3, DDX18, PSMD6, EPRS1, TUBA1C, INTS2, PSMB3, SACM1L, HAUS3, NAA38, RPLP0, CCNK, RPS18, KANSL2, EIF2B5, SF3B2, POLR2A, CCT3, NIP7, UBL5, CDC27, CTCF, ORC6, SRP19, RPL18A, DUT, ISCU, HAUS1, RPS19, SF3B3, CENPC, KRTAP5-6, YARS1, RPL22, CENPW, SFPQ, PSMB6, USP39, EIF5, PSMD2, PPP1CB, CHAF1B, RRN3, PSMC1, RPS21, EIF1AX, INTS9, LSM7, RANGAP1, TSR2, CPSF2, DBR1, RPA2, AQR, PRMT1, COPB2, UTP15, LCE1F, RPS7, MDN1, NAA50, LARS1, PSMD3, CDC45, TRAPPC2, RRM2, PRPF40A, RPL19, RIOK2, UBA1, SMU1, SUPT16H, KRTAP5-10, SDE2, RPL13, RPL30, ARL2, RPF2, DHX8, ATP6V0D1, TTC1, EIF3F, BRIX1, SNRPA1, RRM1, TUT1, PSMB5, SNRNP27, RNGTT, PRPF4, RPL15, KRTAP4-11, SRSF1, RPS8, RUVBL2, RPS9
Column: 12864_2021_8129_MOESM1_ESM.xlsx-Behan2019-Gene

Paper: PMC8597285 (part 1 of 11)
